Paper: PMC13632436
Source: Rummagene, which extracts columns of genes from supplementary tables. Genes are given as human symbols even where the study used another organism, and not in the table's order.

Column: v1.xml-1-pipeline_stream_index
Genes (5): RPS17, HTR1E, RPS29, RPS20, RPS23
